Gene lists read by software from the paper's tables and supplementary files (Rummagene). Names were converted to human gene symbols, whatever the organism studied; row order is not kept.

Genes (1141): A2M, ABCD3, ABCE1, ABCF1, ACADVL, ACAT1, ACBD6, ACLY, ACOT7, ACOT9, ACSL3, ACTA2, ACTB, ACTBL2, ACTC1, ACTG1, ACTL6A, ACTN1, ACTN4, ACTR1A, ACTR2, ACTR3, ADAMTS1, ADAMTS15, ADAMTSL1, ADAR, ADD1, ADH5, ADK, AEBP1, AFM, AFP, AGK, AGRN, AHCY, AHNAK, AHSA1, AHSG, AIMP1, AIMP2, AK1, AKR1C1, AKR1C2, ALB, ALDH18A1, ALDH1A3, ALDH1L2, ALDOA, ALYREF, ANGPTL4, ANXA1, ANXA11, ANXA2, ANXA5, ANXA6, AP2A1, AP2B1, AP2M1, AP3B2, APEX1, APMAP, APOA1, APOA2, APOB, APOC3, APOE, APOH, APOM, APRT, ARF3, ARF4, ARHGAP1, ARHGAP12, ARHGDIA, ARHGEF2, ARL1, ARL6IP5, ARL8A, ARMCX1, ARPC1A, ARPC1B, ARPC2, ARPC3, ARPC4, ARPC5, ASPH, ATAD3C, ATIC, ATL3, ATP1A1, ATP2A2, ATP5F1A, ATP5F1B, ATP5F1C, ATP5MF, ATP5MG, ATP5MK, ATP5PB, ATP5PD, ATP5PO, ATP6V1B2, ATXN2L, BAG2, BANF1, BAZ1B, BCL2L14, BGN, BMP1, BOP1, BPGM, BRD9, BRIX1, BTF3, BZW1, C1QBP, C3, C4A, C9, CALD1, CALM3, CALR, CALU, CAMK2D, CAND1, CANX, CAP1, CAPN2, CAPNS1, CAPRIN1, CAPRIN2, CAPZA1, CAPZA2, CAPZB, CARM1, CAST, CAV3, CAVIN1, CAVIN3, CBR1, CCDC80, CCDC88A, CCK, CCL20, CCN1, CCN2, CCS, CCT2, CCT3, CCT4, CCT5, CCT6A, CCT7, CCT8, CCZ1B, CD44, CD55, CDC42, CDK2, CDK2AP1, CEBPD, CEMIP, CENPV, CFAP157, CFI, CFL1, CFL2, CHD4, CKAP4, CLEC3B, CLIC1, CLIC4, CLTC, CMAS, CMPK1, CNIH4, CNKSR2, CNN1, CNN2, CNN3, CNOT12, CNP, COL12A1, COL14A1, COL16A1, COL18A1, COL1A2, COL22A1, COL3A1, COL4A1, COL4A2, COL4A3, COL4A6, COL5A1, COL5A2, COL5A3, COL6A1, COL6A2, COL6A3, COL8A1, COLGALT1, COMP, COMT, COPA, COPB1, COPB2, COPE, COPG1, COPS8, CORO1A, CORO1B, CORO1C, CORO2B, COXFA4, COXFA4L2, CPA1, CPB2, CPN1, CPNE1, CRIP2, CRYAB, CSDE1, CSE1L, CSRP1, CTCF, CTNND1, CTPS1, CTSB, CTSL, CTTN, CUL4B, CXCL12, CXCL6, CYB5B, CYB5R3, DARS1, DBN1, DCN, DDB1, DDOST, DDX1, DDX17, DDX18, DDX19B, DDX21, DDX39B, DDX3X, DDX5, DEK, DERL1, DHX15, DHX34, DHX9, DKK1, DKK2, DLAT, DLST, DMBT1, DNAH9, DNAJA1, DNAJB4, DNAJC10, DNALI1, DNM1L, DOK1, DPM1, DPYSL2, DPYSL3, DST, DSTN, DYNC1H1, DYNC1I2, DYNC1LI1, DYNC1LI2, DYNLL2, EBNA1BP2, ECHDC1, ECI2, EDIL3, EEF1A1, EEF1B2, EEF1D, EEF1G, EEF2, EFEMP1, EFTUD2, EGFL7, EGLN3, EHD1, EHD2, EHD3, EHD4, EIF1, EIF2AK2, EIF2S3, EIF3CL, EIF3D, EIF3I, EIF4A1, EIF4A3, EIF4G1, EIF4G2, EIF4G3, EIF4H, EIF5A, EIF5B, ELAVL1, ELOB, ELOVL1, EMILIN1, EMILIN2, EML6, ENAH, ENDOD1, ENO1, ENO3, EPB41, EPRS1, ERGIC1, ERLIN2, ETFA, EWSR1, EZR, F2, F5, FAF2, FAM114A1, FAM120A, FAM9C, FARSA, FASN, FBL, FBLN1, FBLN2, FBN1, FBN2, FEN1, FERMT2, FERMT3, FGF2, FGF5, FGL2, FHL1, FHL2, FHOD1, FKBP10, FLII, FLNA, FLNB, FLNC, FLOT1, FN1, FNDC3B, FSCN1, FTSJ3, FUS, G0S2, G3BP1, G6PD, GALK1, GALNT1, GALNT2, GANAB, GAPDH, GAR1, GARS1, GATA4, GBE1, GBF1, GC, GDF15, GDF6, GDI1, GEMIN2, GFPT1, GFPT2, GIT1, GLG1, GLIPR2, GLS, GLUD1, GLYR1, GNA14, GNAI2, GNB4, GNG12, GOLGA8A, GOLT1B, GORASP2, GPX1, GPX3, GPX8, GREM1, GRHPR, GSN, GSTK1, GSTO1, GSTP1, GTF3C4, GTPBP4, GYS1, H1-0, H1-1, H1-10, H1-2, H1-3, H1-4, H1-5, H2AC21, H2AC25, H2AX, H2AZ2, H2BC18, H2BC21, H2BC26, HABP2, HACD3, HADHA, HADHB, HAPLN1, HBB, HDAC2, HDGFL3, HDLBP, HGF, HHIP, HINT1, HLA-B, HLA-C, HLTF, HM13, HMCN1, HMGA1, HMGA2, HMGB1, HMGB2, HMGN1, HMGN2, HMGN3, HNRNPA0, HNRNPA1, HNRNPA2B1, HNRNPA3, HNRNPC, HNRNPD, HNRNPF, HNRNPH1, HNRNPH2, HNRNPH3, HNRNPK, HNRNPL, HNRNPM, HNRNPR, HNRNPU, HNRNPUL1, HNRNPUL2, HP, HP1BP3, HPX, HS2ST1, HSBP1, HSD17B10, HSD17B12, HSD17B4, HSP90AA1, HSP90AB1, HSP90B1, HSPA1B, HSPA5, HSPA8, HSPA9, HSPB1, HSPB6, HSPD1, HSPE1, HSPG2, HTRA1, HTRA3, HYOU1, IARS1, IDH2, IFI16, IFT27, IGF2, IGF2BP1, IGF2BP3, IGFBP2, IGFBP3, IGFBP4, IGFBP5, IGFBP7, IKBIP, IL1B, ILF2, ILF3, ILK, IMMT, INF2, INHBE, INS, IPO13, IPO7, IQGAP1, ITGB1, ITIH2, ITIH3, ITIH4, KDELR1, KDELR2, KHDRBS1, KHSRP, KIF5B, KLC1, KLHL40, KNG1, KPNB1, KRAS, KRT1, KRT10, KRT14, KRT16, KRT18, KRT2, KRT6A, KRT7, KRT8, KRT9, KTN1, LAMA1, LAMA4, LAMA5, LAMB1, LAMB2, LAMC1, LARS1, LASP1, LBR, LDHA, LDHB, LGALS1, LGALS3, LIMA1, LIMCH1, LIMS1, LIN54, LIPG, LMAN1, LMNA, LMNB1, LMNB2, LMO7, LOX, LOXL1, LOXL2, LOXL3, LPP, LPXN, LRPPRC, LRRC17, LRRC59, LRRFIP2, LRRN4, LTBP1, LTBP3, LTBP4, LTF, LUM, MACF1, MACROH2A1, MACROH2A2, MAFF, MAGED2, MAGT1, MANF, MAP1A, MAP1B, MAP1LC3B, MAP1S, MAP4, MAP7D1, MAP7D3, MARS1, MATN2, MATR3, MBD3, MBOAT7, MCTS1, MDH2, MDK, MECP2, MEST, METAP1, MFAP2, MFGE8, MGP, MGST1, MGST3, MIF, MMP1, MMP14, MOGS, MPRIP, MPV17, MREG, MRPS11, MSN, MT-CO2, MT1X, MTA2, MTCH2, MUC19, MVP, MXRA5, MYADM, MYBBP1A, MYH10, MYH11, MYH14, MYH7, MYH9, MYL12B, MYL6, MYL6B, MYL9, MYO1B, MYO1C, MYO1D, MYO1E, MYO5A, MYO6, MYOF, NACA, NAMPT, NANS, NAP1L1, NARS1, NDUFA13, NDUFA9, NEFM, NES, NEXN, NFIB, NFIX, NIBAN2, NID1, NID2, NME2, NMT2, NONO, NOP56, NOP58, NPM1, NQO1, NSF, NT5E, NUCLEOLIN, NUDC, NUDT21, NUMA1, NUP35, NUP62, OAT, OCIAD2, OLA1, ORM1, OSTC, OTOF, OTUB1, OXSR1, P4HA1, P4HA2, P4HB, P4HTM, PA2G4, PABPC1, PAFAH1B2, PAICS, PALLD, PALM2AKAP2, PAPSS2, PARP1, PARVA, PAWR, PBRM1, PCBP1, PCBP2, PCBP4, PCLO, PDCD6IP, PDHA1, PDHB, PDIA3, PDIA4, PDIA6, PDLIM1, PDLIM5, PDLIM7, PFAS, PFDN6, PFKL, PFKP, PFN1, PGAM1, PGK1, PGLYRP2, PGM3, PGRMC1, PGRMC2, PHB1, PHB2, PHGDH, PICALM, PKM, PLA2G4B, PLAC9, PLAT, PLEC, PLEK, PLG, PLIN3, PLOD1, PLOD2, PLS3, POLR2A, POLR2B, POLR2C, POLR2H, POSTN, PPIA, PPIB, PPM1G, PPP1CA, PPP1CB, PPP1R12A, PPP2CB, PPP2R1A, PPP2R2D, PRDX1, PRDX2, PRDX3, PRDX5, PRDX6, PRG4, PRKAA1, PRKAR1A, PRKDC, PRPF19, PRPF6, PRPF8, PRR7, PRSS1, PRSS23, PRSS3, PSIP1, PSMC1, PSMC2, PSMC3, PSMC4, PSMC5, PSMC6, PSMD1, PSMD11, PSMD12, PSMD13, PSMD14, PSMD2, PSMD3, PSMD6, PSMD7, PTBP1, PTBP3, PTGES3, PTGIS, PTGS2, PTPN12, PTPRR, PTRH2, PTX3, PXDN, PXN, PYCR1, PYGB, PZP, QARS1, QSOX1, RAB10, RAB13, RAB1A, RAB21, RAB2A, RAB35, RAB5C, RAB7A, RAB8A, RAC1, RAC2, RACK1, RAD21, RAD23B, RAI14, RALA, RALY, RAN, RANBP1, RAP1B, RARS1, RBBP4, RBM14, RBMX, RBP4, RCC1, RCN1, RCN3, RECQL, RFLNB, RHOA, RHOC, RIPOR2, RNF220, RNH1, RO60, RPF2, RPL10A, RPL11, RPL12, RPL13, RPL13A, RPL14, RPL15, RPL17, RPL18, RPL18A, RPL19, RPL21, RPL22, RPL22L1, RPL23, RPL23A, RPL24, RPL26, RPL26L1, RPL27, RPL27A, RPL28, RPL29, RPL3, RPL30, RPL31, RPL32, RPL34, RPL35, RPL35A, RPL36, RPL36AL, RPL37, RPL37A, RPL38, RPL39, RPL4, RPL5, RPL6, RPL7, RPL7A, RPL7L1, RPL8, RPLP0, RPLP1, RPLP2, RPN1, RPN2, RPS10, RPS11, RPS12, RPS13, RPS14, RPS15, RPS15A, RPS16, RPS17, RPS18, RPS19, RPS2, RPS20, RPS23, RPS24, RPS25, RPS26, RPS27, RPS27A, RPS27L, RPS28, RPS29, RPS3, RPS3A, RPS4X, RPS4Y1, RPS5, RPS6, RPS7, RPS8, RPS9, RPSA, RRAS, RRBP1, RSF1, RSL1D1, RSU1, RTCB, RTN4, RTRAF, RUVBL1, RUVBL2, RYR2, S100A10, S100A11, SAMD9L, SAMM50, SAR1A, SARNP, SBDS, SCUBE3, SDHA, SEC13, SEC23A, SEC24D, SEC31A, SEC61A1, SEC61B, SEPTIN10, SEPTIN11, SEPTIN2, SEPTIN7, SEPTIN9, SERBP1, SERPINA10, SERPINA5, SERPINA7, SERPINB7, SERPINC1, SERPIND1, SERPINE1, SERPINE2, SERPINF1, SERPINF2, SERPINH1, SET, SF3A1, SF3B1, SF3B3, SF3B6, SFPQ, SFRP1, SFXN1, SH3BGRL3, SH3GL1, SH3PXD2B, SHMT2, SLC25A1, SLC25A3, SLC25A4, SLC25A5, SLC25A6, SLC39A7, SLC3A2, SLX4, SMARCA1, SMARCA5, SMARCC1, SMARCC2, SMARCE1, SMC1A, SMC3, SND1, SNRNP200, SNRPB, SNRPC, SNRPD1, SNRPD3, SNRPF, SNRPG, SNU13, SNX3, SNX6, SPANXB1, SPCS3, SPP2, SPTAN1, SPTBN1, SQSTM1, SRP14, SRPRA, SRPRB, SRPX, SRPX2, SRSF10, SRSF3, SRSF7, SSR1, SSR3, SSR4, STAT1, STOML2, STRAP, STT3A, STT3B, SULF1, SULF2, SUN2, SURF4, SVIL, SYNCRIP, SYNPO, TAGLN, TAGLN2, TAGLN3, TARDBP, TARS1, TAX1BP3, TCOF1, TCP1, TESK1, TF, TFG, TFPI, TFPI2, TFRC, TGFB1I1, TGFBI, TGM2, THBS1, THBS2, THRB, THSD4, TIAL1, TIMP3, TINAGL1, TLCD5, TLN1, TMCO1, TMED10, TMED2, TMED7, TMED9, TMEM109, TMEM132C, TMEM33, TMEM43, TMOD2, TMOD3, TMPO, TMSB10, TMSB4X, TMT1A, TMX3, TNC, TNNT2, TOMM20, TOMM7, TOP1, TOP2B, TOR1AIP1, TP53BP1, TPD52L2, TPI1, TPM1, TPM3, TPM4, TPP1, TPR, TRA2B, TRAM1, TRIM25, TRIM28, TRIOBP, TRRAP, TSPAN14, TSPO, TUBA1A, TUBA1C, TUBA4A, TUBAL3, TUBB, TUBB1, TUBB2A, TUBB3, TUBB4A, TUBB4B, TUBB6, TUFM, TXN, TXNDC5, TXNRD1, TYW1, U2AF1, U2AF2, UACA, UBA1, UBA52, UCHL1, UFL1, UGDH, UGP2, UNC45A, UNC45B, URB1, UROC1, USO1, USP14, USP29, USP35, VAPA, VARS1, VASP, VAT1, VCAN, VCL, VCP, VDAC1, VDAC2, VIM, VNN1, VPS26A, VPS35, VTN, VWA1, VWA5B2, WASL, WDR1, WNT5A, XPC, XPO1, XRCC5, XRCC6, YBX1, YWHAE, YWHAG, YWHAQ, YWHAZ, ZKSCAN7, ZNF185, ZNF469, ZYX
Column: Table3.XLSX-Proteins-Gene_Symbol
Caption: Click here for additional data file

Genes (1082): A2M, ABCD3, ABCE1, ACADVL, ACAT1, ACBD6, ACLY, ACOT7, ACOT9, ACSL3, ACTA2, ACTB, ACTBL2, ACTC1, ACTG1, ACTL6A, ACTN1, ACTR1A, ACTR2, ACTR3, ADAMTS1, ADAMTS15, ADAMTSL1, ADAR, ADD1, ADH5, ADK, AEBP1, AFM, AFP, AGRN, AHCY, AHNAK, AHSA1, AHSG, AIMP1, AIMP2, AK1, AKR1C1, AKR1C2, ALB, ALDH18A1, ALDH1A3, ALDH1L2, ALDOA, ANGPTL4, ANXA1, ANXA11, ANXA2, ANXA5, ANXA6, AP2A1, AP2B1, AP2M1, AP3B2, APEX1, APMAP, APOA1, APOA2, APOB, APOC3, APOE, APOH, APRT, ARF3, ARF4, ARHGAP1, ARHGAP12, ARHGDIA, ARHGEF2, ARL1, ARL6IP5, ARL8A, ARMCX1, ARPC1A, ARPC1B, ARPC2, ARPC3, ARPC4, ARPC5, ASPH, ATAD3C, ATIC, ATL3, ATP1A1, ATP2A2, ATP5F1A, ATP5F1B, ATP5F1C, ATP5MF, ATP5MG, ATP5MK, ATP5PB, ATP5PD, ATP5PO, ATP6V1B2, ATXN2L, BAG2, BANF1, BAZ1B, BGN, BMP1, BPGM, BRD9, BRIX1, BTF3, BZW1, C1QBP, C3, C9, CALD1, CALM3, CALR, CALU, CAMK2D, CAND1, CAP1, CAPN2, CAPNS1, CAPRIN1, CAPRIN2, CAPZA1, CAPZA2, CAPZB, CARM1, CAST, CAV3, CAVIN1, CAVIN3, CBR1, CCDC80, CCDC88A, CCK, CCL20, CCN1, CCN2, CCS, CCT2, CCT3, CCT4, CCT5, CCT6A, CCT7, CCT8, CCZ1B, CD44, CD55, CDC42, CDK2, CDK2AP1, CEBPD, CEMIP, CENPV, CFAP157, CFI, CFL1, CFL2, CHD4, CKAP4, CLEC3B, CLIC4, CLTC, CMAS, CMPK1, CNIH4, CNKSR2, CNN1, CNN2, CNN3, CNOT12, CNP, COL12A1, COL14A1, COL16A1, COL18A1, COL1A2, COL22A1, COL3A1, COL4A1, COL4A2, COL4A3, COL4A6, COL5A1, COL5A2, COL5A3, COL6A1, COL6A2, COL6A3, COL8A1, COLGALT1, COMP, COMT, COPA, COPB1, COPB2, COPE, COPG1, COPS8, CORO1A, CORO1B, CORO1C, CORO2B, COXFA4, COXFA4L2, CPA1, CPB2, CPN1, CPNE1, CRIP2, CRYAB, CSDE1, CSE1L, CSRP1, CTCF, CTNND1, CTPS1, CTSB, CTSL, CUL4B, CXCL12, CXCL6, CYB5B, CYB5R3, DARS1, DBN1, DCN, DDB1, DDOST, DDX1, DDX17, DDX18, DDX19B, DDX21, DDX3X, DDX5, DEK, DERL1, DHX15, DHX34, DHX9, DKK1, DKK2, DLAT, DLST, DMBT1, DNAH9, DNAJA1, DNAJB4, DNAJC10, DNALI1, DNM1L, DOK1, DPM1, DPYSL2, DPYSL3, DST, DSTN, DYNC1H1, DYNC1I2, DYNC1LI1, DYNC1LI2, DYNLL2, EBNA1BP2, ECHDC1, ECI2, EDIL3, EEF1A1, EEF1G, EEF2, EFEMP1, EFTUD2, EGFL7, EGLN3, EHD1, EHD2, EHD3, EHD4, EIF1, EIF2AK2, EIF2S3, EIF3CL, EIF3D, EIF3I, EIF4A1, EIF4A3, EIF4G1, EIF4G2, EIF4G3, EIF4H, EIF5B, ELAVL1, ELOB, ELOVL1, EMILIN1, EMILIN2, EML6, ENAH, ENDOD1, ENO1, ENO3, EPB41, EPRS1, ERGIC1, ERLIN2, ETFA, EWSR1, EZR, F2, F5, FAF2, FAM114A1, FAM120A, FAM9C, FARSA, FASN, FBLN1, FBLN2, FBN1, FBN2, FEN1, FERMT2, FERMT3, FGF2, FGF5, FGL2, FHL1, FHL2, FHOD1, FKBP10, FLNA, FLNB, FLNC, FN1, FNDC3B, FSCN1, FTSJ3, FUS, G0S2, G3BP1, G6PD, GALK1, GALNT1, GALNT2, GANAB, GAPDH, GAR1, GARS1, GBE1, GBF1, GC, GDF15, GDF6, GDI1, GEMIN2, GFPT1, GFPT2, GIT1, GLG1, GLIPR2, GLS, GLUD1, GLYR1, GNA14, GNAI2, GNB4, GNG12, GOLGA8A, GOLT1B, GORASP2, GPX1, GPX3, GPX8, GRHPR, GSN, GSTK1, GSTO1, GSTP1, GTF3C4, GTPBP4, GYS1, H1-0, H1-1, H1-10, H1-2, H1-3, H1-4, H1-5, H2AC21, H2AX, H2AZ2, H2BC18, H2BC21, HABP2, HACD3, HADHA, HADHB, HAPLN1, HBB, HDAC2, HDGFL3, HDLBP, HGF, HHIP, HINT1, HLA-B, HLA-C, HLTF, HM13, HMCN1, HMGA1, HMGA2, HMGB1, HMGB2, HMGN1, HMGN2, HMGN3, HNRNPA0, HNRNPA1, HNRNPA2B1, HNRNPA3, HNRNPC, HNRNPD, HNRNPF, HNRNPH2, HNRNPH3, HNRNPK, HNRNPM, HNRNPU, HNRNPUL1, HNRNPUL2, HP, HP1BP3, HPX, HS2ST1, HSBP1, HSD17B10, HSD17B12, HSD17B4, HSP90AA1, HSP90AB1, HSP90B1, HSPA5, HSPA8, HSPA9, HSPB1, HSPB6, HSPD1, HSPE1, HSPG2, HTRA1, HTRA3, IARS1, IDH2, IFI16, IFT27, IGF2, IGF2BP1, IGF2BP3, IGFBP2, IGFBP3, IGFBP4, IGFBP5, IGFBP7, IKBIP, IL1B, ILF2, ILF3, ILK, IMMT, INF2, INHBE, INS, IPO13, IPO7, IQGAP1, ITGB1, ITIH2, ITIH3, ITIH4, KDELR1, KDELR2, KHDRBS1, KHSRP, KIF5B, KLC1, KLHL40, KNG1, KPNB1, KRAS, KRT1, KRT10, KRT14, KRT16, KRT18, KRT2, KRT6A, KRT7, KRT8, KRT9, KTN1, LAMA1, LAMA4, LAMA5, LAMB1, LAMB2, LAMC1, LARS1, LASP1, LBR, LDHB, LGALS1, LGALS3, LIMA1, LIMCH1, LIMS1, LIN54, LIPG, LMAN1, LMNA, LMNB1, LMNB2, LMO7, LOX, LOXL1, LOXL2, LOXL3, LPP, LPXN, LRPPRC, LRRC17, LRRC59, LRRFIP2, LRRN4, LTBP1, LTBP3, LTBP4, LTF, LUM, MACF1, MACROH2A1, MACROH2A2, MAFF, MAGED2, MAGT1, MANF, MAP1A, MAP1B, MAP1LC3B, MAP1S, MAP4, MAP7D1, MAP7D3, MARS1, MATN2, MATR3, MBD3, MDH2, MDK, MECP2, MEST, METAP1, MFAP2, MFGE8, MGP, MGST1, MGST3, MMP1, MMP14, MOGS, MPRIP, MPV17, MREG, MRPS11, MSN, MT1X, MTA2, MVP, MXRA5, MYADM, MYBBP1A, MYH10, MYH14, MYH7, MYH9, MYL12B, MYL6, MYL6B, MYL9, MYO1B, MYO1C, MYO1D, MYO1E, MYO5A, MYO6, MYOF, NACA, NAMPT, NANS, NAP1L1, NARS1, NDUFA13, NDUFA9, NEFM, NES, NEXN, NFIB, NFIX, NIBAN2, NID1, NID2, NME2, NMT2, NONO, NOP56, NOP58, NPM1, NQO1, NT5E, NUCLEOLIN, NUDC, NUDT21, NUMA1, NUP35, NUP62, OAT, OCIAD2, OLA1, OSTC, OTOF, OTUB1, OXSR1, P4HA1, P4HA2, P4HB, P4HTM, PA2G4, PABPC1, PAFAH1B2, PAICS, PALLD, PAPSS2, PARP1, PARVA, PAWR, PBRM1, PCBP1, PCBP2, PCBP4, PCLO, PDCD6IP, PDHA1, PDHB, PDIA3, PDIA4, PDIA6, PDLIM1, PDLIM5, PDLIM7, PFAS, PFKL, PFKP, PFN1, PGAM1, PGK1, PGLYRP2, PGM3, PGRMC1, PGRMC2, PHB1, PHB2, PHGDH, PICALM, PKM, PLA2G4B, PLAC9, PLAT, PLEC, PLEK, PLG, PLIN3, PLOD1, PLOD2, PLS3, POLR2B, POLR2C, POLR2H, POSTN, PPIA, PPIB, PPM1G, PPP1CA, PPP1CB, PPP1R12A, PPP2CB, PPP2R1A, PPP2R2D, PRDX1, PRDX2, PRDX3, PRDX5, PRDX6, PRG4, PRKAA1, PRKAR1A, PRKDC, PRPF19, PRPF6, PRR7, PRSS23, PRSS3, PSIP1, PSMC1, PSMC2, PSMC3, PSMC5, PSMC6, PSMD1, PSMD11, PSMD12, PSMD13, PSMD14, PSMD2, PSMD3, PSMD6, PSMD7, PTBP1, PTBP3, PTGES3, PTGIS, PTGS2, PTPN12, PTPRR, PTRH2, PTX3, PXDN, PXN, PYCR1, PYGB, PZP, QARS1, QSOX1, RAB10, RAB13, RAB1A, RAB21, RAB2A, RAB35, RAB5C, RAB7A, RAB8A, RAC1, RAC2, RACK1, RAD21, RAD23B, RAI14, RALA, RALY, RAN, RANBP1, RAP1B, RARS1, RBBP4, RBM14, RBMX, RBP4, RCC1, RCN1, RCN3, RECQL, RFLNB, RHOA, RHOC, RIPOR2, RNF220, RO60, RPF2, RPL10A, RPL11, RPL12, RPL13, RPL13A, RPL14, RPL15, RPL17, RPL18, RPL18A, RPL19, RPL21, RPL22, RPL22L1, RPL23, RPL23A, RPL24, RPL26, RPL26L1, RPL27, RPL27A, RPL28, RPL29, RPL3, RPL30, RPL31, RPL32, RPL34, RPL35, RPL35A, RPL36, RPL36AL, RPL37, RPL37A, RPL38, RPL39, RPL4, RPL5, RPL6, RPL7, RPL7L1, RPL8, RPL9, RPLP0, RPLP1, RPLP2, RPN1, RPN2, RPS10, RPS11, RPS12, RPS13, RPS14, RPS15, RPS15A, RPS16, RPS19, RPS2, RPS20, RPS23, RPS24, RPS26, RPS27, RPS27A, RPS27L, RPS28, RPS29, RPS3, RPS3A, RPS4X, RPS4Y1, RPS5, RPS6, RPS7, RPS8, RPSA, RRAS, RRBP1, RSF1, RSL1D1, RSU1, RTCB, RTN4, RTRAF, RUVBL2, RYR2, S100A10, S100A11, SAMD9L, SAMM50, SAR1A, SARNP, SBDS, SCUBE3, SDHA, SEC13, SEC23A, SEC24D, SEC31A, SEC61A1, SEC61B, SEPTIN10, SEPTIN11, SEPTIN2, SEPTIN7, SEPTIN9, SERBP1, SERPINA5, SERPINA7, SERPINB7, SERPINC1, SERPIND1, SERPINE1, SERPINE2, SERPINF1, SERPINH1, SET, SF3A1, SF3B1, SF3B3, SF3B6, SFPQ, SFRP1, SFXN1, SH3BGRL3, SH3GL1, SH3PXD2B, SHMT2, SLC25A1, SLC25A3, SLC25A4, SLC25A5, SLC25A6, SLC3A2, SLX4, SMARCA1, SMARCA5, SMARCC1, SMARCC2, SMARCE1, SMC1A, SMC3, SND1, SNRNP200, SNRPB, SNRPC, SNRPD1, SNRPD3, SNRPF, SNRPG, SNU13, SNX3, SNX6, SPANXB1, SPCS3, SPP2, SPTAN1, SPTBN1, SQSTM1, SRP14, SRPRA, SRPRB, SRPX, SRPX2, SRSF10, SRSF3, SRSF7, SSR1, SSR3, SSR4, STAT1, STOML2, STRAP, STT3A, STT3B, SULF1, SULF2, SUN2, SVIL, SYNCRIP, SYNPO, TAGLN, TAGLN2, TAGLN3, TARDBP, TARS1, TAX1BP3, TCOF1, TCP1, TESK1, TF, TFG, TFPI, TFPI2, TFRC, TGFB1I1, TGFBI, TGM2, THBS1, THBS2, THRB, THSD4, TIAL1, TIMP3, TINAGL1, TLCD5, TLN1, TMCO1, TMED10, TMED2, TMED7, TMED9, TMEM109, TMEM132C, TMEM33, TMEM43, TMOD2, TMOD3, TMPO, TMSB10, TMSB4X, TMT1A, TMX3, TNC, TNNT2, TOMM20, TOMM7, TOP1, TOP2B, TOR1AIP1, TP53BP1, TPD52L2, TPM1, TPM3, TPM4, TPP1, TPR, TRA2B, TRAM1, TRIM25, TRIM28, TRIOBP, TRRAP, TSPAN14, TSPO, TUBA1A, TUBA1C, TUBA4A, TUBAL3, TUBB1, TUBB2A, TUBB3, TUBB4A, TUBB4B, TUBB6, TUFM, TXN, TXNDC5, TXNRD1, TYW1, U2AF1, U2AF2, UACA, UBA1, UBA52, UCHL1, UFL1, UGDH, UGP2, UNC45A, UNC45B, URB1, UROC1, USO1, USP14, USP29, USP35, VAPA, VASP, VAT1, VCAN, VCL, VCP, VDAC1, VDAC2, VIM, VNN1, VPS26A, VPS35, VTN, VWA1, VWA5B2, WASL, WDR1, WNT5A, XPC, XPO1, XRCC5, XRCC6, YBX1, YWHAG, YWHAQ, YWHAZ, ZNF185, ZNF469
Column: Table3.XLSX-Proteins-Ensembl_Gene_ID
Caption: Click here for additional data file

Genes (133): ADAMTS1, ADAMTS15, ADAMTSL1, AFP, AGRN, AHSG, ANGPTL4, ANXA2, APOA1, APOB, APOC3, APOE, APOH, BGN, BMP1, CCDC80, CCN1, CCN2, CLEC3B, COL12A1, COL14A1, COL16A1, COL18A1, COL1A2, COL22A1, COL3A1, COL4A1, COL4A2, COL4A3, COL4A6, COL5A1, COL5A2, COL5A3, COL6A1, COL6A2, COL6A3, COL8A1, COMP, CXCL12, CXCL6, DCN, DKK1, DKK2, DMBT1, EFEMP1, EGFL7, EMILIN1, EMILIN2, F2, F5, FBLN1, FBLN2, FBN1, FBN2, FGF2, FGF5, FGL2, FN1, GDF15, GDF6, GREM1, HABP2, HAPLN1, HGF, HHIP, HPX, HSPG2, HTRA3, IGF2, IGFBP2, IGFBP3, IGFBP4, IGFBP5, INHBE, ITIH2, ITIH3, ITIH4, LAMA4, LAMA5, LAMB1, LAMB2, LAMC1, LIPG, LOX, LOXL1, LOXL2, LOXL3, LRRC17, LTBP1, LTBP3, LTBP4, LUM, MATN2, MFAP2, MGP, MIF, MMP1, MMP14, MXRA5, NID1, NID2, ORM1, PAFAH1B2, PLAC9, PLAT, PLG, POSTN, PRG4, PRSS1, PRSS3, PTX3, PXDN, PZP, RBP4, SCUBE3, SERPIND1, SERPINE1, SERPINE2, SERPINF1, SERPINF2, SFRP1, TFPI, TFPI2, TGFBI, THBS1, THBS2, THSD4, TIMP3, TNC, VCAN, VTN, VWA1, WNT5A
Column: Table3.XLSX-ECM_and_Secreted_Factors-Gene_Symbol
Caption: Click here for additional data file

Genes (128): ADAMTS1, ADAMTS15, ADAMTSL1, AFP, AGRN, AHSG, ANGPTL4, ANXA2, APOA1, APOB, APOC3, APOE, APOH, BGN, BMP1, CCDC80, CCN1, CCN2, CLEC3B, COL12A1, COL14A1, COL16A1, COL18A1, COL1A2, COL22A1, COL3A1, COL4A1, COL4A2, COL4A3, COL4A6, COL5A1, COL5A2, COL5A3, COL6A1, COL6A2, COL6A3, COL8A1, COMP, CXCL12, CXCL6, DCN, DKK1, DKK2, DMBT1, EFEMP1, EGFL7, EMILIN1, EMILIN2, F2, F5, FBLN1, FBLN2, FBN1, FBN2, FGF2, FGF5, FGL2, FN1, GDF15, GDF6, HABP2, HAPLN1, HGF, HHIP, HPX, HSPG2, HTRA3, IGF2, IGFBP2, IGFBP3, IGFBP4, IGFBP5, INHBE, ITIH2, ITIH3, ITIH4, LAMA4, LAMA5, LAMB1, LAMB2, LAMC1, LIPG, LOX, LOXL1, LOXL2, LOXL3, LRRC17, LTBP1, LTBP3, LTBP4, LUM, MATN2, MFAP2, MGP, MMP1, MMP14, MXRA5, NID1, NID2, PAFAH1B2, PLAC9, PLAT, PLG, POSTN, PRG4, PRSS3, PTX3, PXDN, PZP, RBP4, SCUBE3, SERPIND1, SERPINE1, SERPINE2, SERPINF1, SFRP1, TFPI, TFPI2, TGFBI, THBS1, THBS2, THSD4, TIMP3, TNC, VCAN, VTN, VWA1, WNT5A
Column: Table3.XLSX-ECM_and_Secreted_Factors-Ensembl_Gene_ID
Caption: Click here for additional data file

Paper: PMC10083504 (part 2 of 2)
